Paper: PMC11419523
Gene lists read by software from the paper's tables and supplementary files (Rummagene). Names were converted to human gene symbols, whatever the organism studied; row order is not kept.

Column: medi-103-e39726.nxml-Table_2-Gene
Genes (9): TP53, IL6, EGF, ALB, TNF, AKT1, PTGS2, EGFR, FOS
